Paper: PMC1863424
Source: Rummagene, which extracts columns of genes from supplementary tables. Genes are given as human symbols even where the study used another organism, and not in the table's order.

Column: 1472-6807-7-25.nxml--Unnamed_1
Caption: best performing, entropy based selection method from the proposed representation, is given in Table **2**  Features selected by the entropy based methodk = 9ACELKFKG
Genes (6): KY FH SLC7A4 MLC1 ADK PRB1
